Gene lists read by software from the paper's tables and supplementary files (Rummagene). Names were converted to human gene symbols, whatever the organism studied; row order is not kept.

Genes (5): LYPD4, CRYGD, PTPRF, SLA, RGR
Column: ECE3-8-11372.nxml--Unnamed_0
Caption: = 0.01, the SMR showed a positive one (r 2 = 0.30, p = 0.00**5**)  Correlation coefficients (r) between seven traits associated with RGRRGRLARSLALMRRMRSMRPCCLNLP

Paper: PMC6303726
